Paper: PMC7498599 (part 19 of 24)
Source: Rummagene, which extracts columns of genes from supplementary tables. Genes are given as human symbols even where the study used another organism, and not in the table's order.

Column: 41467_2020_18508_MOESM11_ESM.xlsx-Mor_CTCF-Unnamed_3
Caption: they translocate into the nucleus at the early 1-cell stage in mice39 and the 4-to-**8**  Supplementary Data 8
Genes (1371): AARS2, ABCC4, ABCC5, ABCD3, ABCF1, ABCF3, ABCG4, ABLIM3, ABR, ABTB3, ACAA2, ACACA, ACACB, ACBD7, ACKR3, ACOT1, ACOT2, ACP2, ADAM8, ADAMTS17, ADAMTS5, ADAR, ADCY8, ADGB, ADGRB2, ADGRL2, ADRA1A, ADRA2B, ADRA2C, ADRB3, AFG2B, AFMID, AGFG1, AHCYL2, AHSA1, AIDA, AJUBA, AKR1E2, AKTIP, ALDH7A1, ALG3, ALG5, ALKAL2, ALKBH2, ALOXE3, AMDHD1, ANKLE1, ANKMY2, ANKRD13B, ANKRD13D, ANKRD2, ANKRD34C, ANKRD52, ANKRD6, ANKS3, ANTKMT, ANTXR1, AP2A2, AP2M1, AP5B1, APBA2, APBB2, APC2, APH1A, APOM, APOO, AQP7, AQR, ARAP1, ARF6, ARHGAP21, ARHGAP22, ARHGEF16, ARHGEF17, ARHGEF38, ARHGEF7, ARID1B, ARL2BP, ARL8B, ARMC7, ARMCX3, ARPC3, ARRDC2, ARSI, ASB16, ASH2L, ASTL, ATF1, ATF3, ATG16L2, ATG2A, ATOSA, ATP2C1, ATP5F1D, ATP5MG, ATP5MGL, ATP6V0D2, ATP6V1E1, ATP8B3, ATPAF1, ATXN1L, ATXN2L, B3GALT4, B3GLCT, BABAM1, BAG6, BANP, BASP1, BBX, BCAM, BCAR1, BCAS2, BCAS4, BCKDK, BCL2L1, BCL7A, BCL7C, BCO1, BDH2, BEND7, BEST1, BICC1, BICDL2, BIRC6, BLVRA, BMP1, BMPER, BNIP1, BOLA3, BOP1, BROX, BRPF3, BRSK2, BYSL, BZW1, BZW2, C1QBP, C1QL2, C1orf105, C1orf52, C2CD5, C2orf80, C3orf80, C4BPA, C9orf50, CA2, CA6, CACNA1F, CACNA1H, CACNB1, CAMK2B, CAMK2N2, CAMK4, CAMKMT, CAND2, CANT1, CAPN1, CAPN5, CATSPER4, CATSPERQ, CAV1, CAV2, CBFA2T2, CBLN2, CBS, CBX1, CBX8, CC2D1B, CCBE1, CCDC112, CCDC12, CCDC126, CCDC142, CCDC177, CCDC22, CCDC42, CCDC59, CCDC63, CCDC78, CCDC83, CCDC88C, CCDC90B, CCDC97, CCIN, CCNB1, CCNO, CCSAP, CCSER1, CCT4, CD14, CD164, CD47, CDC14B, CDC14C, CDC37, CDC42BPG, CDC42EP2, CDC42SE2, CDC50B, CDC6, CDH24, CDH6, CDK14, CDK5, CDK9, CDPF1, CEACAM4, CELSR3, CEMIP2, CENPS, CEP128, CEP170B, CETN2, CFL1, CHD1L, CHEK2, CHMP3, CHMP4A, CHODL, CHST13, CHST15, CHST7, CHST9, CIC, CIMAP1A, CISH, CLDN10, CLEC19A, CLIP1, CLN6, CLTB, CMTM4, CMTM8, CNIH3, CNNM3, CNOT6L, CNPPD1, CNPY1, COBLL1, COL4A3, COMTD1, COQ10B, COQ8A, CORO2A, COX15, COX18, COX20, COX4I2, COX6A1, COX6A2, COXFA4L2, CPEB2, CPNE1, CPNE4, CPNE9, CPSF1, CPSF6, CPT1C, CRB3, CREBZF, CREG2, CRIP1, CRISP2, CRK, CROCC, CROT, CRYBB2, CSAD, CSK, CST9L, CTBP2, CTDSPL2, CTF1, CTR9, CTSC, CTSF, CUTC, CUX1, CUX2, CXorf58, CYB561D1, CYBC1, CYP20A1, CYP2U1, CYRIA, DBX2, DCAF10, DCAF12L2, DCAF15, DCTN1, DCXR, DDX41, DDX49, DDX59, DEFB123, DEGS2, DELE1, DENND5A, DHPS, DHRS3, DHRS7B, DHX30, DIPK2A, DLX3, DMKN, DMXL1, DMXL2, DNAAF2, DNAAF8, DNAH7, DNAJC13, DNAJC22, DNAJC5, DNASE2, DND1, DNM2, DNMT3B, DNPH1, DNTTIP2, DOCK5, DOCK6, DOK4, DOP1A, DPEP1, DPEP2, DPEP3, DPP6, DRC5, DRD5, DSTYK, DTWD1, DUS3L, DUSP23, DUSP7, DYNC1LI2, DYRK3, ECHDC2, ECSIT, EDIL3, EDNRA, EEF1AKMT4, EEPD1, EFNB1, EFNB2, EGLN1, EHBP1L1, EHD3, EHMT1, EID2, EIF2B2, EIF2S3, EIF2S3B, ELL, ELL3, ELN, EMC6, EML3, ENAH, ENO2, ENOX2, ENPP4, ENTREP2, EP300, EPB41L2, EPC1, EPHA1, EPHA5, ERH, ERLIN2, ERP27, ERP29, ESPL1, ESX1, ESYT1, ESYT3, ETV3L, EVL, EXD3, EXOC3L2, EXOSC2, EXOSC8, EXT1, EZR, FABP5, FADS1, FAF2, FAIM, FAM120B, FAM124A, FAM131B, FAM133B, FAM171A2, FAM199X, FAM20A, FAM219B, FAM221B, FAM228B, FAM241B, FARSA, FAXC, FBN2, FBRS, FBXL19, FBXO27, FBXO30, FBXO33, FBXO34, FBXO39, FBXO4, FBXO7, FERMT3, FFAR3, FGF1, FGFR3, FGFR4, FGFRL1, FHIP1A, FHIP2A, FHOD1, FIBP, FIG4, FIMP1, FIS1, FITM2, FKBP2, FKRP, FLNB, FLOT2, FLT1, FOXA2, FOXC1, FOXD2, FOXQ1, FOXRED1, FOXS1, FREM2, FSIP2, FXR2, FXYD6, FYB2, FZD5, G3BP1, G6PC3, GABRA5, GADD45G, GALE, GALR1, GALR3, GANC, GARIN1B, GATA4, GATD1, GBP6, GBX2, GCC2, GCG, GCNT3, GDF5, GDI2, GDPD2, GET1, GFPT1, GGT6, GHDC, GIN1, GINM1, GINS2, GINS4, GIT1, GLT1D1, GLUD1, GLUD2, GM2A, GMIP, GMPS, GNG3, GNPTAB, GOLGA1, GOLGA5, GOLPH3L, GORASP1, GPBP1, GPC1, GPR135, GPR149, GPR158, GPR42, GRAMD1B, GRIA4, GRID2IP, GRIN2C, GRK4, GRM7, GSAP, GSE1, GTF2IRD1, GYS1, H2BC3, H3-3A, HAGHL, HARS1, HARS2, HAUS8, HCRTR1, HDAC10, HDAC11, HDHD5, HEATR4, HEPACAM2, HES4, HES6, HFM1, HIC1, HIGD1C, HLA-DMA, HMCN1, HMGN5, HNRNPH1, HNRNPLL, HNRNPUL2, HOXA5, HOXC12, HOXC4, HOXD3, HPF1, HPS3, HS3ST2, HSCB, HSD3B7, HSF1, HSPA2, HTR1B, HYI, ICAM2, ICAM3, IDE, IDH1, IFNGR1, IFT22, IFT74, IFT88, IGFBP2, IGFBP3, IGSF21, IGSF9, IKBIP, IKZF2, IL10, IL11RA, IL17RB, IL17RC, IL1RAP, IMP4, IMPA2, INHA, INSIG2, INSRR, INTS15, IQCK, IRAK1, IRX1, ISCU, ITGA8, ITPK1, IZUMO1, JADE1, JAZF1, JUN, KANK1, KANSL1, KAT2A, KATNBL1, KCNA3, KCNAB3, KCNC1, KCNIP2, KCNJ11, KCNJ9, KCNK1, KCNK12, KCNK13, KCNK15, KCNMB3, KCNQ3, KCNS2, KCNT1, KCNV2, KCTD5, KCTD8, KDELR1, KDM6A, KDM7A, KHDRBS2, KHDRBS3, KHSRP, KIAA0319, KIF21A, KIF26A, KIFC2, KLF16, KLF2, KLHL30, KLHL7, KMT5B, KMT5C, KNOP1, KNTC1, KRAS, KRT80, KRT85, LACTBL1, LARP1, LAT2, LATS1, LGI4, LIMK2, LIMS2, LINGO1, LIPJ, LLGL2, LOC107983987, LOXHD1, LOXL4, LPAR2, LPCAT1, LPGAT1, LPIN3, LRIG2, LRP10, LRRC26, LRRC41, LRRC49, LRRC59, LRRC8B, LRRFIP2, LRRN2, LRRN3, LRTM1, LRWD1, LSG1, LSM12, LTBP4, LXN, LYPD1, LZIC, MAD2L2, MADCAM1, MAG, MAP2K1, MAP3K21, MAP7D3, MAP9, MAPK8, MARCHF11, MARCHF3, MARK1, MARK3, MARK4, MARS1, MARVELD3, MAST3, MAST4, MATCAP1, MAU2, MB, MBTD1, MC1R, MC3R, MCEE, MCFD2, MCUR1, MDP1, MED12L, MED20, MED21, MED22, MED4, MEGF10, MELTF, METTL25, METTL2A, METTL2B, MEX3B, MFRP, MICAL1, MICAL2, MICU3, MIF, MISP3, MLLT11, MLST8, MLXIP, MMP15, MMS22L, MNMIP1, MNT, MOCOS, MOGAT3, MOSMO, MPDU1, MPHOSPH10, MPND, MPZL2, MRFAP1, MRFAP1L1, MRPL17, MRPL38, MRPL53, MRPL57, MRPL58, MSL3, MST1, MTSS1, MTUS1, MUC1, MUS81, MXD4, MYG1, MYH11, MYL9, MYO1D, MYO5B, MYO7A, MYOF, MYOZ1, MYOZ3, MYRF, N4BP2L2, NAA11, NAA20, NAA60, NAB1, NAGLU, NAMPT, NANOG, NANOGP8, NAPA, NARF, NARS1, NBEAL1, NCDN, NDE1, NDUFA6, NDUFAF3, NDUFB4, NECAB2, NECTIN2, NEDD8-MDP1, NEFL, NEIL3, NEK8, NES, NETO1, NEUROG1, NFE2L2, NFKB2, NHERF1, NHSL1, NIBAN1, NID1, NISCH, NMNAT1, NNT, NOC3L, NOD1, NOG, NOL12, NOL3, NOMO1, NOMO2, NOMO3, NOP10, NOP14, NOX1, NPC1, NPM1, NQO2, NR1D1, NR5A1, NRARP, NRAS, NREP, NRG1, NRIP3, NRN1L, NSDHL, NSFL1C, NSMAF, NT5E, NTF4, NTM, NTNG2, NTRK1, NTRK3, NUB1, NUCKS1, NUDT17, NUS1, NUTM1, NXN, NXNL2, NYAP1, NYX, OAT, OBSL1, ODR4, OR4X2, OR51B4, ORAI1, OSBP2, OTULINL, P2RX4, P4HA1, P4HB, PACSIN3, PADI3, PADI6, PAFAH2, PAGR1, PAK6, PAM16, PAPSS1, PAQR4, PAQR6, PAQR9, PARP14, PARP4, PCBP2, PCBP4, PCDH1, PCDHA13, PCGF3, PCIF1, PCP4, PCSK4, PCSK7, PCTP, PDE2A, PDGFRL, PDHA1, PDIA4, PDZD2, PDZD9, PER3, PEX10, PEX26, PEX7, PFKFB3, PFKFB4, PFN4, PGLYRP4, PHACTR3, PHF1, PHTF1, PIGB, PIGC, PIGO, PIGT, PIK3R5, PIP4P1, PKDREJ, PKIA, PKIB, PLA2G7, PLCB1, PLEC, PLEKHG4, PLEKHG5, PLIN3, PLK2, PLK3, PLOD1, PLPBP, PLPP1, PLXNA2, PLXNB3, PLXNC1, PM20D1, PNMA6E, PNMA6F, PNPLA2, POC1B, POFUT4, POLA1, POLR3A, POLR3E, POM121L2, POP5, POU2AF2, POU2F1, POU5F1, POU5F1B, PPARD, PPFIA3, PPFIBP2, PPIP5K1, PPM1N, PPP1R12A, PPP1R14A, PPP1R37, PPP1R3B, PPP1R9B, PPP2CB, PPP2R2B, PPP4R3B, PRDM1, PRDM13, PRDM9, PRELID3A, PREPL, PRKAB1, PRPF40B, PRR23A, PRR23B, PRR23C, PRR5, PRR7, PRSS21, PRSS33, PRSS38, PSD2, PSD3, PSMB9, PSMC3IP, PSMD1, PSMD6, PSME1, PSMG3, PSTPIP1, PTGR1, PTPN9, PTPRK, PWP2, PXN, PYCARD, PYGO1, QKI, QPCT, QPCTL, QRICH2, R3HCC1, RAB12, RAB14, RAB26, RAB3A, RAB3IP, RAB4A, RAB8A, RABGGTA, RAD51AP2, RAET1G, RAET1L, RAF1, RAI1, RARG, RASD1, RASEF, RASGEF1C, RASGRF1, RASGRP1, RASSF3, RBBP8, RBM12, RBM15B, RBP1, RBPJL, RCAN1, RCBTB2, RCSD1, RDH16, RDM1, RECK, REEP3, REEP6, RELL1, RELN, REPS1, RETREG2, REX1BD, RFC4, RFX2, RFX5, RFX7, RGMA, RHEX, RHOBTB1, RHOC, RIC8B, RIDA, RING1, RIOX2, RIPPLY2, RIT1, RMND5B, RNF103-CHMP3, RNF123, RNF139, RNF14, RNF141, RNF214, RNF215, RNF43, RNF7, RNGTT, RNLS, RNPC3, RNPEP, ROPN1, ROPN1B, RPE, RPEL1, RPGR, RPIA, RPL13, RPL29, RPL7A, RPLP0, RPN1, RPP14, RPS12, RPS17, RPS24, RPS6KA4, RPS6KC1, RPS9, RPTOR, RRP1, RSAD1, RSL24D1, RSPH6A, RSPO3, RSRC2, RTL1, RTL9, RTN2, RTN4R, RUBCNL, RUVBL2, RWDD3, RXFP3, S100A2, S100B, SAAL1, SACK1B, SAMD4A, SAP25, SAP30, SAPCD2, SARNP, SARS1, SART3, SASH1, SATB2, SBF1, SBF2, SBNO2, SCAF11, SCARA5, SCG3, SCMH1, SDC3, SDHD, SEC23B, SEC62, SELENOM, SELENON, SELENOV, SEMA3G, SEMA4C, SEMA6D, SENP7, SEPTIN10, SERPINA6, SERPINB6, SERPINB9, SERTAD1, SERTAD4, SETX, SEZ6, SFMBT1, SFTPC, SGO1, SH2D3A, SH3BGRL3, SH3BP4, SH3BP5, SH3GL1, SH3GLB1, SH3RF2, SHC3, SHCBP1L, SHISA3, SHLD2, SHROOM2, SHROOM3, SIAH1, SIK1, SIRT6, SIX5, SKA3, SLC12A9, SLC16A11, SLC16A2, SLC16A7, SLC1A2, SLC22A23, SLC25A23, SLC25A33, SLC25A38, SLC26A4, SLC26A6, SLC27A2, SLC2A13, SLC2A4, SLC30A3, SLC30A9, SLC31A2, SLC35B1, SLC35B2, SLC35E2B, SLC36A1, SLC39A14, SLC39A7, SLC43A2, SLC44A4, SLC47A2, SLC4A2, SLC4A4, SLC4A9, SLC5A5, SLC71A1, SLC75A1, SLC7A5, SLC9A5, SLC9A7, SLCO3A1, SLCO5A1, SMARCD3, SMCP, SMIM13, SMIM34, SNAPC2, SNRK, SNX14, SNX15, SNX18, SNX19, SNX24, SOCS1, SOCS2, SORD, SOWAHB, SOX6, SP1, SP2, SP5, SPATA18, SPEF2, SPIN1, SPIN2A, SPIN2B, SPIRE1, SPOCD1, SPON1, SPOPL, SPOUT1, SPP1, SPRY4, SRGAP1, SRPRA, SRRM4, SRSF9, SSH2, SSNA1, SSU72, ST3GAL6, ST8SIA1, STAC, STARD3NL, STARD7, STAT6, STEAP1, STEAP1B, STING1, STK10, STK39, STK40, STMN2, STOX1, STRN, STRN4, STXBP3, STXBP5, SUGP1, SUOX, SUSD1, SUSD5, SYNGR2, SYNJ2, SYS1, SYT17, TAC1, TACC1, TACC3, TAF1B, TAF4, TAF5, TAFA4, TANK, TAP1, TARBP1, TARDBP, TAT, TATDN2, TAX1BP3, TBC1D14, TBC1D2, TBX20, TBX3, TCAF1, TCF25, TCL1B, TEAD3, TEF, TERF2IP, TEX13C, TEX13D, TEX26, TEX264, TEX55, TFAP2B, TFEB, THAP10, THNSL2, THY1, TIMM44, TIMM8B, TIMMDC1, TINAG, TIPARP, TK1, TKTL2, TLCD1, TLCD3B, TLE5, TLL1, TM7SF2, TMCC3, TMEM102, TMEM106C, TMEM116, TMEM125, TMEM129, TMEM134, TMEM161A, TMEM210, TMEM270, TMEM51, TMEM53, TMEM87A, TMEM9B, TMPO, TMTC2, TNFSF15, TNK2, TNNC1, TNPO1, TOR2A, TRAFD1, TRAM1, TRANK1, TRAPPC3, TRIM21, TRIM28, TRIM34, TRIM37, TRIM6-TRIM34, TRIM65, TRIQK, TRNT1, TRPM5, TSHR, TSLIG3C, TSPAN1, TSPAN9, TSPOAP1, TSTD1, TTC19, TTC38, TTC7A, TTC9C, TTI2, TYRO3, UBA3, UBAC2, UBE2K, UBL5, UBQLN1, UBTF, UBXN11, UFSP1, UGT1A1, UIMC1, ULBP1, ULBP2, ULBP3, UNC5C, UPK1A, UQCC3, UQCRC1, UQCRH, UQCRHL, URGCP, UROC1, USH2A, USHBP1, USP27X, UTP18, UTP3, UVSSA, VAV3, VGLL3, VIPAS39, VMA22, VPS37D, VPS4A, VWA7, WDFY2, WDR87, WFDC10A, WFDC10B, WHAMM, WNK2, WNT7B, WWC1, XIAP, XXYLT1, XYLB, YBX2, YIPF1, YKT6, YPEL2, YTHDC2, YWHAQ, ZBTB39, ZBTB8B, ZC3H15, ZFTRAF1, ZFX, ZFY, ZMYM4, ZMYND10, ZNF182, ZNF3, ZNF304, ZNF335, ZNF341, ZNF385A, ZNF438, ZNF501, ZNF554, ZNF593, ZNF638, ZNF687, ZNF740, ZNF746, ZNF79, ZPBP, ZPR1, ZSWIM3, ZSWIM7

Column: 41467_2020_18508_MOESM11_ESM.xlsx-Mor_GATA-Unnamed_1
Caption: they translocate into the nucleus at the early 1-cell stage in mice39 and the 4-to-**8**  Supplementary Data 8
Genes (744): ABCD4, ABHD14B, ABR, ABRACL, ACBD4, ACP6, ACSL4, ACSM2B, ACTA2, ACVR2B, ADA, ADAM18, ADAMTS6, ADD2, ADGB, ADGRF5, ADGRV1, ADPRM, AFAP1L2, AGFG1, AGO2, AGT, AGTPBP1, AHCTF1, AHCY, AHCYL2, AIF1, AJUBA, AK3, AKR7A2, ALDOA, ALG2, ALK, ALOX12, ALPK3, AMBN, ANKLE1, ANKRD44, ANP32A, ANXA13, ANXA4, AP2B1, AP2M1, APC2, APH1A, APOE, APTX, ARHGAP28, ARHGAP31, ARHGAP42, ARHGDIA, ARHGEF3, ARHGEF5, ARL2BP, ARSJ, ASS1, ATF3, ATG101, ATN1, ATP13A3, ATP2C1, ATP5F1B, ATP5PB, ATP5PF, ATP6V0E1, ATP6V1A, ATP7B, ATP9A, ATRNL1, ATXN1, AVPR1A, B3GNT8, B4GALNT1, BAG1, BAHD1, BARD1, BAZ2B, BCAT1, BEST3, BHLHE40, BICRAL, BMF, BMP7, BORCS5, BRCA1, BRINP3, BSX, BTG1, BTG2, BYSL, CABIN1, CACNB2, CACNG4, CALB1, CALML5, CAPG, CAPN5, CARD19, CBX7, CCDC124, CCDC172, CCDC78, CCDC85C, CCDC92, CCKAR, CCN6, CCR8, CD24, CD52, CDC14A, CDC14B, CDCA7, CDH17, CDH8, CDKN1B, CEP128, CEP170, CFAP43, CGRRF1, CHMP5, CHMP6, CHPT1, CHURC1, CISD1, CLDN17, CLINT1, CLPB, CLYBL, CNDP1, CNGB3, COCH, COL16A1, COQ8A, COX11, COXFA4L2, CPA4, CPEB4, CPOX, CRIP1, CRIPTO, CRLS1, CRYBG3, CTIF, CUL2, CUL4B, CWF19L1, CYP19A1, CYP24A1, CYP4B1, CYP4X1, CYSRT1, CYSTM1, DAG1, DAO, DCBLD1, DCUN1D1, DDX54, DELE1, DENND2B, DHRS7, DHX29, DIP2C, DIRAS1, DMAC2, DNAJB7, DNAJC5B, DNAL1, DNMT1, DNPH1, DOCK2, DOCK5, DOCK7, DPP3, DPP8, DPPA3, DPY19L1, DPYSL2, DRC8, DSE, DST, DTWD1, DUSP5, DYNC2I1, DYRK3, DZIP1L, E2F1, ECPAS, ECT2, EDEM1, EDN1, EIF2AK2, EIF2S3, EIF4G1, ELF5, ELOB, EMILIN2, ENO2, ENOSF1, ENTPD1, ENTPD4, EPB41L1, EPG5, EPHA3, EPHB2, ERP29, ESRP2, ESRRG, ESYT1, ETFA, ETFBKMT, EVI5L, EWSR1, EXT1, EYA4, F5, FABP3, FADS2, FADS3, FAM117A, FAS, FASLG, FBN2, FBXL2, FBXO5, FGD4, FGF18, FICD, FLACC1, FLNB, FMNL1, FOXI3, FRMD4B, FRRS1, FTH1, FXYD4, FZD4, GADD45A, GBA1, GBA2, GCM1, GCNT2, GDAP1, GEMIN7, GJA3, GJB1, GLA, GLB1, GLIPR2, GLRA3, GLYAT, GNB5, GNG4, GNPAT, GNPDA2, GOLGA3, GON4L, GOSR2, GOT1, GOT2, GPR161, GPR6, GRIN2B, GRIP1, GRM3, GSDMB, GSTO1, GTF3C5, GUCA1B, GUCA2A, H1-4, H2AC11, H2AC6, H2BC21, H2BC5, H3-5, HAGHL, HAPLN2, HAUS2, HBS1L, HCRTR1, HDAC7, HDAC8, HDGFL1, HIC1, HIPK2, HK3, HM13, HMBS, HNF4G, HNRNPD, HNRNPH2, HOMER2, HOPX, HOXD1, HSCB, HSH2D, HSPA4, HSPB2, HTR1F, IFI27, IFNGR1, IFT43, IKZF4, IL1A, IL2RB, INPP1, INSYN2A, INTS4, IPCEF1, IPMK, IPPK, IRAG1, IRF2, ISCA1, ISL1, ISLR, IST1, ITGB5, ITM2B, ITM2C, ITPK1, JAGN1, JAZF1, KANK1, KCNC3, KCNJ10, KCNMB1, KCNMB4, KCNN4, KCNV2, KCTD21, KIAA1549, KIF11, KIF15, KISS1, KLF4, KLHL28, KLHL32, KPNA6, KRTAP1-1, LAMA3, LAMTOR2, LBR, LCK, LDAH, LDHC, LEPROTL1, LETMD1, LGI3, LIMA1, LIN28A, LIX1, LMAN1L, LMAN2L, LMNA, LOXL4, LPAR1, LPP, LRP12, LRP2, LRRC26, LRRC39, LRRC3B, LRRC57, LRRC8B, LSM14A, LYN, LYPD1, LYPLAL1, LYRM9, MAFG, MAP1LC3B, MAP2K2, MAP3K7CL, MARK4, MARVELD1, MATCAP1, MAU2, MBIP, MBNL1, MCL1, MCM10, MECOM, MED20, MED26, MELTF, MICAL3, MITF, MOGAT2, MOV10, MPHOSPH8, MRAP, MRPL1, MRPL4, MRPS23, MS4A15, MSANTD1, MSH4, MSMP, MSRA, MT1E, MTF1, MTHFS, MTMR11, MTREX, MUTYH, MYL12B, MYMX, MYORG, NAA50, NACA, NBR1, NCOA7, NDUFB6, NEB, NECTIN2, NELFA, NENF, NES, NEUROG2, NF2, NFE2, NGLY1, NIPBL, NKAPL, NKX1-1, NLRP14, NMNAT2, NOL3, NOP2, NPFFR2, NR1I3, NR2C1, NR4A3, NRK, NTM, NUBP1, NUP107, NYAP1, NYX, OAT, OGT, OPN5, OR11H6, OR9A4, ORC2, OSGIN1, OTC, OTULIN, OXCT1, OXSM, PALS1, PARD3, PARL, PAX6, PBXIP1, PCDH17, PCDHGC3, PCK2, PCSK1, PCYT1A, PDCD5, PDCL2, PDE1B, PDE4A, PDGFRA, PDHA1, PDHA2, PDIA4, PDLIM5, PDZD4, PEAR1, PELI2, PEX12, PGAM1, PGAP2, PGGT1B, PHACTR3, PHLDA3, PI4KA, PIAS3, PIGT, PIGZ, PIK3C2A, PITHD1, PKDCC, PKHD1L1, PKM, PLCD3, PLEKHA2, PLIN3, PLOD3, PLS3, PNRC1, POFUT4, POGZ, POLRMT, PON2, POU5F1, PPA1, PPARGC1A, PPP1R9B, PPP2R2A, PPP4R2, PPP5C, PRAP1, PRELID3B, PRLHR, PROM1, PRPF31, PRR5, PRRC1, PRRC2A, PSAP, PSIP1, PSPC1, PTPRM, PTPRZ1, QTRT1, RAB18, RAB24, RAB27A, RAB2A, RAB30, RAB6A, RALGAPA2, RAP1A, RAPGEF2, RBBP5, RCC1, RCC2, RCSD1, REPS1, RHBDD3, RHEX, RIBC1, RIMS1, RITA1, RNF112, RNF122, RNPC3, RPL28, RPL3L, RPL8, RPP25L, RPS6, RTP3, RUBCNL, RUFY4, RUSC2, RYBP, S1PR1, SBNO1, SCARB1, SCFD2, SCHIP1, SCML4, SDC4, SDE2, SEMA5A, SENP7, SETD7, SFT2D1, SH2B3, SH3RF2, SHISAL2B, SHMT2, SIAE, SINHCAF, SKAP1, SKP1, SLC10A1, SLC10A5, SLC11A2, SLC13A4, SLC16A13, SLC16A9, SLC25A12, SLC25A32, SLC25A38, SLC26A1, SLC27A6, SLC2A2, SLC30A6, SLC35E4, SLC38A12, SLC38A3, SLC39A11, SLC4A1, SLC61A1, SLC6A19, SLC6A3, SLC7A6, SLC7A9, SLC8A3, SLC9A8, SMAD1, SMARCD3, SMC1A, SMIM10, SMIM17, SMNDC1, SMPDL3A, SMTN, SNAP29, SND1, SNRPB, SNRPF, SNX1, SNX24, SORBS3, SORCS2, SOX6, SP5, SPA17, SPARC, SPARCL1, SPATA18, SPATA45, SPC25, SPESP1, SPP1, SPRYD4, SRPX2, SRSF3, SS18, STARD10, STEAP3, STIM1, STK4, STX11, STX7, SUGP1, SULT1C4, SUN5, SYAP1, SYNE3, SYNPR, SYT11, TADA2A, TAPT1, TBC1D15, TBC1D30, TBC1D32, TBC1D4, TBX22, TCHP, TCOF1, TCP11L2, TDRD5, TDRP, TERF2IP, TESK1, TEX264, TFDP2, TFPT, TGFB2, TGFBR2, THSD7A, TIAM1, TINAG, TLE2, TM2D1, TM7SF3, TMCO1, TMEM107, TMEM116, TMEM132C, TMEM14A, TMEM164, TMEM184B, TMEM184C, TMEM210, TMEM223, TMEM247, TMEM39A, TMEM39B, TMEM52, TMEM65, TMEM9B, TMIGD3, TMTC4, TNFSF12, TNNT1, TOGARAM1, TPPP, TRAPPC6B, TREM2, TRERF1, TRIM68, TRIOBP, TRMT10C, TRPM3, TRPV5, TRUB1, TSPAN14, TSTD3P, TTC21A, TTC7B, TWIST1, TXNDC15, UBE2L3, UBE2W, UBQLN4, UBXN2A, UGT1A1, UNC13D, UPRT, URB2, USF1, USF2, USP33, USP38, USP43, USP48, VAMP1, VCL, VPS28, VPS4A, VPS4B, WARS1, WDR1, WDR25, WDR45, WDR49, WDR77, WIPF2, WLS, YTHDC2, YWHAH, ZBTB25, ZC3H12C, ZC3HAV1L, ZDHHC14, ZDHHC18, ZFX, ZNF48, ZNF507, ZNF554, ZNF646, ZNF668, ZNF711, ZNF75D, ZNF787

Column: 41467_2020_18508_MOESM11_ESM.xlsx-Mor_GATA-Unnamed_2
Caption: they translocate into the nucleus at the early 1-cell stage in mice39 and the 4-to-**8**  Supplementary Data 8
Genes (806): ABCC4, ABCD4, ABHD14B, ABR, ABRACL, ACBD4, ACOT6, ACP6, ACSL4, ACSM2A, ACSM2B, ACTA2, ACVR2B, ADA, ADAM18, ADAMTS6, ADD2, ADGB, ADGRF5, ADGRV1, ADK, ADPRM, AFAP1L2, AGFG1, AGO2, AGT, AGTPBP1, AHCTF1, AHCY, AHCYL2, AIF1, AJUBA, AK4, AKR7L, ALDOA, ALG2, ALK, ALOX12, ALPK3, AMBN, ANKLE1, ANKRD44, ANP32A, ANP32D, ANXA13, ANXA4, AP2M1, APC2, APH1A, APOE, APTX, ARHGAP28, ARHGAP31, ARHGAP42, ARHGDIA, ARHGEF3, ARHGEF5, ARL2BP, ARSJ, ASS1, ATF3, ATG101, ATN1, ATP13A3, ATP2C1, ATP5F1B, ATP5PB, ATP5PF, ATP6V1A, ATP7B, ATP9A, ATRNL1, ATXN1, AVPR1A, B3GNT8, B4GALNT1, BAG1, BAHD1, BARD1, BAZ2B, BCAT1, BEST3, BHLHE40, BICRAL, BLOC1S1, BMF, BMP7, BORCS5, BRCA1, BRINP3, BSX, BTG1, BTG2, BYSL, C11orf87, C11orf96, C15orf40, C1orf52, C20orf96, C3orf49, CA1, CABIN1, CACNB2, CACNG4, CALB1, CALM1, CALML5, CAPG, CAPN5, CARD19, CBX7, CCDC124, CCDC172, CCDC78, CCDC85C, CCDC92, CCKAR, CCN6, CCR8, CD200R1, CD200R1L, CD52, CDC14A, CDC14B, CDC14C, CDCA7, CDH17, CDH8, CDKN1B, CDV3, CEP128, CEP170, CFAP43, CGRRF1, CHMP5, CHMP6, CHPT1, CHURC1, CISD1, CLDN17, CLINT1, CLPB, CLYBL, CNDP1, CNGB3, CNTNAP2, COA6, COCH, COL16A1, COQ8A, COX11, COXFA4L2, CPA4, CPEB4, CPNE4, CPOX, CRIP1, CRIPTO, CRLS1, CRYBG3, CTIF, CUL2, CUL4B, CWF19L1, CYP17A1, CYP19A1, CYP24A1, CYP4B1, CYP4X1, CYSRT1, CYSTM1, DAG1, DAO, DCBLD1, DCUN1D1, DDX54, DELE1, DENND2B, DHRS7, DHX29, DIP2C, DIRAS1, DMAC2, DNAJB7, DNAJC5B, DNMT1, DNPH1, DOCK2, DOCK5, DOCK7, DPP3, DPP8, DPPA3, DPY19L1, DPYSL2, DRC8, DSE, DST, DTD2, DTWD1, DUSP5, DYNC2I1, DYRK3, DZIP1L, E2F1, ECPAS, ECT2, EDEM1, EDN1, EIF2AK2, EIF2S3, EIF2S3B, EIF4G1, ELF5, ELOB, EMILIN2, ENO2, ENOSF1, ENTPD1, ENTPD4, EPB41L1, EPG5, EPHA3, EPHB2, ERP29, ESRRG, ESYT1, ETFA, ETFBKMT, EVI5L, EWSR1, EXT1, EYA4, F5, FABP3, FADS2, FADS3, FAM117A, FAM151A, FAS, FASLG, FBN2, FBXL2, FBXO5, FGD4, FGF18, FICD, FLACC1, FLNB, FMNL1, FOXI3, FRMD4B, FRRS1, FXYD4, FZD4, GADD45A, GBA1, GBA2, GBP6, GCM1, GDAP1, GEMIN7, GIMAP1-GIMAP5, GIMAP5, GJA3, GJB1, GLA, GLB1, GLIPR2, GLRA3, GNB5, GNG4, GNPAT, GNPDA2, GOLGA3, GON4L, GOSR2, GOT1, GOT2, GPR161, GPR6, GRIN2B, GRIP1, GRM3, GSDMB, GSTO1, GTF3C5, GUCA1B, GUCA2A, H1-4, H2AC6, H2BC5, HAGHL, HAPLN2, HAUS2, HAVCR1, HBS1L, HCRTR1, HDAC7, HDAC8, HDGFL1, HIC1, HIPK2, HK3, HM13, HMBS, HNF4G, HNRNPD, HNRNPH2, HOMER2, HOPX, HOXD1, HSCB, HSH2D, HSPA4, HSPB2, HTR1F, IFI27L2, IFITM1, IFITM2, IFITM3, IFNGR1, IFT43, IKZF4, IL1A, IL2RB, INPP1, INSYN2A, INTS4, IPCEF1, IPMK, IPPK, IQCJ-SCHIP1, IRAG1, IRF2, ISCA1, ISL1, ISLR, IST1, ITGB5, ITM2B, ITM2C, ITPK1, JAGN1, JAZF1, KALRN, KANK1, KCNC3, KCNJ10, KCNMB1, KCNMB4, KCNN4, KCNV2, KCTD21, KIAA1549, KIF11, KIF15, KISS1, KLF4, KLHL28, KLHL32, KPNA6, KRTAP1-1, KRTAP1-3, KRTAP1-4, KRTAP1-5, KYAT1, LAMA3, LAMTOR2, LBR, LCK, LDAH, LDHC, LEPROTL1, LETMD1, LGI3, LIMA1, LIN28A, LIX1, LMAN1L, LMAN2L, LMNA, LOC112694756, LOXL4, LPAR1, LPP, LRP12, LRP2, LRRC26, LRRC39, LRRC3B, LRRC57, LRRC8B, LSM14A, LYN, LYPD1, LYPLAL1, LYRM9, MAFG, MAGEB2, MAP1LC3B, MAP1LC3B2, MAP2K2, MAP3K7CL, MARK4, MARVELD1, MATCAP1, MAU2, MBIP, MBNL1, MCL1, MCM10, MDM4, MECOM, MED20, MED26, MELTF, MICAL3, MITF, MOGAT2, MORF4L1, MOV10, MPHOSPH8, MRAP, MRPS23, MS4A15, MSANTD1, MSH4, MSMP, MSRA, MTF1, MTHFS, MTMR11, MTREX, MUTYH, MYL12B, MYMX, MYORG, NAA50, NACA, NBR1, NCOA7, NDUFB4, NDUFB6, NEB, NECAB2, NECTIN2, NELFA, NENF, NES, NEUROG2, NF2, NFE2, NGLY1, NIPBL, NKAPL, NKX1-1, NLRP14, NMNAT2, NOL3, NPFFR2, NR1I3, NR2C1, NR4A3, NRK, NTM, NUBP1, NUP107, NYAP1, NYX, OAT, OGT, OPN5, OR10G2, OR11H6, OR4D2, OR8J1, OR8J3, OR9A4, ORC2, OSBPL1A, OTC, OTULIN, OXCT1, OXSM, PALS1, PARD3, PARL, PAX6, PBXIP1, PCDH17, PCDH9, PCDHGC3, PCK2, PCSK1, PCTP, PCYT1A, PDCD5, PDCL2, PDE1B, PDE4A, PDGFRA, PDHA1, PDHA2, PDIA4, PDLIM5, PDZD4, PEAR1, PELI2, PEX12, PGAM4, PGAP2, PGGT1B, PHACTR3, PHLDA3, PI4KA, PIAS3, PIGT, PIK3C2A, PITHD1, PKDCC, PKHD1L1, PKM, PLCD3, PLEKHA2, PLIN3, PLOD3, PLP2, PLS3, PNRC1, POFUT4, POGZ, POLRMT, PON2, POU5F1, POU5F1B, PPA1, PPARGC1A, PPP1R14B, PPP1R9B, PPP2R2A, PPP4R2, PPP5C, PRAP1, PRELID3B, PRG3, PRLHR, PROM1, PRPF31, PRR5, PRRC1, PRRC2A, PSAP, PSIP1, PSPC1, PTPRM, PTPRZ1, QTRT1, RAB18, RAB24, RAB27A, RAB2A, RAB30, RAB6A, RALGAPA2, RAP1A, RAPGEF2, RBBP5, RCC1, RCC2, RCSD1, REPS1, RHBDD3, RHEX, RIBC1, RIMS1, RITA1, RNASEH2B, RNF112, RNF113B, RNF122, RNF213, RNPC3, RPL28, RPL3L, RPL8, RPP25L, RPS26, RTP3, RUBCNL, RUFY4, RUSC2, RYBP, S1PR1, SBNO1, SCARB1, SCFD2, SCHIP1, SCML4, SDC4, SDE2, SEMA5A, SENP7, SERPINA3, SETD7, SFT2D1, SH2B3, SH3RF2, SHISAL2B, SHMT2, SIAE, SINHCAF, SKAP1, SKP1, SLC10A1, SLC10A5, SLC11A2, SLC13A4, SLC16A13, SLC16A9, SLC25A12, SLC25A32, SLC25A38, SLC26A1, SLC27A6, SLC2A2, SLC30A6, SLC35E4, SLC38A12, SLC38A3, SLC39A11, SLC4A1, SLC61A1, SLC6A19, SLC6A3, SLC7A6, SLC7A9, SLC8A3, SLC9A8, SMAD1, SMARCD3, SMC1A, SMIM10L2A, SMIM10L2B, SMIM17, SMNDC1, SMPDL3A, SMTN, SNAP29, SND1, SNRPB, SNRPF, SNX1, SNX24, SORBS3, SORCS2, SOX6, SP140, SP5, SPA17, SPARC, SPARCL1, SPATA18, SPATA45, SPC25, SPESP1, SPINK2, SPMIP4, SPP1, SPRYD4, SRCAP, SRPX2, SRSF3, SS18, ST20-MTHFS, STARD10, STEAP3, STIM1, STK4, STX11, STX16, STX7, SUGP1, SULT1A1, SULT1A2, SUN5, SYAP1, SYNE3, SYNPR, SYT11, TADA2A, TAPT1, TBC1D15, TBC1D30, TBC1D32, TBC1D4, TBX22, TCL1B, TCOF1, TCP11L2, TDRD5, TDRP, TERF2IP, TESK1, TEX264, TFDP2, TFPT, TGFB2, TGFBR2, THSD7A, TIAM1, TINAG, TLE2, TM2D1, TM7SF3, TMCO1, TMEM107, TMEM116, TMEM132C, TMEM14A, TMEM164, TMEM184B, TMEM184C, TMEM210, TMEM223, TMEM247, TMEM39A, TMEM39B, TMEM52, TMEM65, TMEM9B, TMIGD3, TMT1A, TMTC4, TNFSF12, TNNT1, TOGARAM1, TOP6BL, TPPP, TRAPPC6B, TREM2, TRERF1, TRIM68, TRIOBP, TRMT10C, TRPM3, TRPM6, TRPV5, TRUB1, TSPAN14, TSPAN3, TTC21A, TTC7B, TWIST1, TXNDC15, UBE2L3, UBE2L5, UBE2W, UBQLN4, UBXN2A, UGT1A1, UNC13D, UPRT, UQCRC2, URB2, USF1, USF2, USP33, USP38, USP43, USP48, UTP6, VAMP1, VCL, VN1R4, VPS28, VPS4A, VPS4B, WARS1, WDR1, WDR25, WDR45, WDR49, WDR77, WIPF2, WLS, YTHDC2, YWHAH, YY1AP1, ZBTB25, ZC3H12C, ZC3HAV1L, ZDHHC14, ZDHHC18, ZFX, ZFY, ZNF48, ZNF507, ZNF511-PRAP1, ZNF554, ZNF646, ZNF668, ZNF711, ZNF75D, ZNF787, ZNF892

Column: 41467_2020_18508_MOESM11_ESM.xlsx-Mor_GATA-Unnamed_3
Caption: they translocate into the nucleus at the early 1-cell stage in mice39 and the 4-to-**8**  Supplementary Data 8
Genes (804): ABCC4, ABCD4, ABHD14B, ABR, ABRACL, ACBD4, ACOT6, ACP6, ACSL4, ACSM2A, ACSM2B, ACTA2, ACVR2B, ADA, ADAM18, ADAMTS6, ADD2, ADGB, ADGRF5, ADGRV1, ADK, ADPRM, AFAP1L2, AGFG1, AGO2, AGT, AGTPBP1, AHCTF1, AHCY, AHCYL2, AIF1, AJUBA, AK4, AKR7L, ALDOA, ALG2, ALK, ALOX12, ALPK3, AMBN, ANKLE1, ANKRD44, ANP32A, ANP32D, ANXA13, ANXA4, AP2M1, APC2, APH1A, APOE, APTX, ARHGAP28, ARHGAP31, ARHGAP42, ARHGDIA, ARHGEF3, ARHGEF5, ARL2BP, ARSJ, ASS1, ATF3, ATG101, ATN1, ATP13A3, ATP2C1, ATP5F1B, ATP5PB, ATP5PF, ATP6V1A, ATP7B, ATP9A, ATRNL1, ATXN1, AVPR1A, B3GNT8, B4GALNT1, BAG1, BAHD1, BARD1, BAZ2B, BCAT1, BEST3, BHLHE40, BICRAL, BLOC1S1, BMF, BMP7, BORCS5, BRCA1, BRINP3, BSX, BTG1, BTG2, BYSL, C11orf87, C11orf96, C15orf40, C1orf52, C20orf96, C3orf49, CA1, CABIN1, CACNB2, CACNG4, CALB1, CALM1, CALML5, CAPG, CAPN5, CARD19, CBX7, CCDC124, CCDC172, CCDC78, CCDC85C, CCDC92, CCKAR, CCN6, CCR8, CD200R1, CD200R1L, CD52, CDC14A, CDC14B, CDC14C, CDCA7, CDH17, CDH8, CDKN1B, CDV3, CEP128, CEP170, CFAP43, CGRRF1, CHMP5, CHMP6, CHPT1, CHURC1, CISD1, CLDN17, CLINT1, CLPB, CLYBL, CNDP1, CNGB3, CNTNAP2, COA6, COCH, COL16A1, COQ8A, COX11, COXFA4L2, CPA4, CPEB4, CPNE4, CPOX, CRIP1, CRIPTO, CRLS1, CRYBG3, CTIF, CUL2, CUL4B, CWF19L1, CYP17A1, CYP19A1, CYP24A1, CYP4B1, CYP4X1, CYSRT1, CYSTM1, DAG1, DAO, DCBLD1, DCUN1D1, DDX54, DELE1, DENND2B, DHRS7, DHX29, DIP2C, DIRAS1, DMAC2, DNAJB7, DNAJC5B, DNMT1, DNPH1, DOCK2, DOCK5, DOCK7, DPP3, DPP8, DPPA3, DPY19L1, DPYSL2, DRC8, DSE, DST, DTD2, DTWD1, DUSP5, DYNC2I1, DYRK3, DZIP1L, E2F1, ECPAS, ECT2, EDEM1, EDN1, EIF2AK2, EIF2S3, EIF2S3B, EIF4G1, ELF5, ELOB, EMILIN2, ENO2, ENOSF1, ENTPD1, ENTPD4, EPB41L1, EPG5, EPHA3, EPHB2, ERP29, ESRRG, ESYT1, ETFA, ETFBKMT, EVI5L, EWSR1, EXT1, EYA4, F5, FABP3, FADS2, FADS3, FAM117A, FAM151A, FAS, FASLG, FBN2, FBXL2, FBXO5, FGD4, FGF18, FICD, FLACC1, FLNB, FMNL1, FOXI3, FRMD4B, FRRS1, FXYD4, FZD4, GADD45A, GBA1, GBA2, GBP6, GCM1, GDAP1, GEMIN7, GIMAP1-GIMAP5, GIMAP5, GJA3, GJB1, GLA, GLB1, GLIPR2, GLRA3, GNB5, GNG4, GNPAT, GNPDA2, GOLGA3, GON4L, GOSR2, GOT1, GOT2, GPR161, GPR6, GRIN2B, GRIP1, GRM3, GSDMB, GSTO1, GTF3C5, GUCA1B, GUCA2A, H1-4, H2AC6, H2BC5, HAGHL, HAPLN2, HAUS2, HAVCR1, HBS1L, HCRTR1, HDAC7, HDAC8, HDGFL1, HIC1, HIPK2, HK3, HM13, HMBS, HNF4G, HNRNPD, HNRNPH2, HOMER2, HOPX, HOXD1, HSCB, HSH2D, HSPA4, HSPB2, HTR1F, IFI27L2, IFITM1, IFITM2, IFITM3, IFNGR1, IFT43, IKZF4, IL1A, IL2RB, INPP1, INSYN2A, INTS4, IPCEF1, IPMK, IPPK, IQCJ-SCHIP1, IRAG1, IRF2, ISCA1, ISL1, ISLR, IST1, ITGB5, ITM2B, ITM2C, ITPK1, JAGN1, JAZF1, KALRN, KANK1, KCNC3, KCNJ10, KCNMB1, KCNMB4, KCNN4, KCNV2, KCTD21, KIAA1549, KIF11, KIF15, KISS1, KLF4, KLHL28, KLHL32, KPNA6, KRTAP1-1, KRTAP1-3, KRTAP1-4, KRTAP1-5, KYAT1, LAMA3, LAMTOR2, LBR, LCK, LDAH, LDHC, LEPROTL1, LETMD1, LGI3, LIMA1, LIN28A, LIX1, LMAN1L, LMAN2L, LMNA, LOXL4, LPAR1, LPP, LRP12, LRP2, LRRC26, LRRC39, LRRC3B, LRRC57, LRRC8B, LSM14A, LYN, LYPD1, LYPLAL1, LYRM9, MAFG, MAGEB2, MAP1LC3B, MAP1LC3B2, MAP2K2, MAP3K7CL, MARK4, MARVELD1, MATCAP1, MAU2, MBIP, MBNL1, MCL1, MCM10, MDM4, MECOM, MED20, MED26, MELTF, MICAL3, MITF, MOGAT2, MORF4L1, MOV10, MPHOSPH8, MRAP, MRPS23, MS4A15, MSANTD1, MSH4, MSMP, MSRA, MTF1, MTHFS, MTMR11, MTREX, MUTYH, MYL12B, MYMX, MYORG, NAA50, NACA, NBR1, NCOA7, NDUFB4, NDUFB6, NEB, NECAB2, NECTIN2, NELFA, NENF, NES, NEUROG2, NF2, NFE2, NGLY1, NIPBL, NKAPL, NKX1-1, NLRP14, NMNAT2, NOL3, NPFFR2, NR1I3, NR2C1, NR4A3, NRK, NTM, NUBP1, NUP107, NYAP1, NYX, OAT, OGT, OPN5, OR10G2, OR11H6, OR4D2, OR8J1, OR8J3, OR9A4, ORC2, OSBPL1A, OTC, OTULIN, OXCT1, OXSM, PALS1, PARD3, PARL, PAX6, PBXIP1, PCDH17, PCDH9, PCDHGC3, PCK2, PCSK1, PCTP, PCYT1A, PDCD5, PDCL2, PDE1B, PDE4A, PDGFRA, PDHA1, PDHA2, PDIA4, PDLIM5, PDZD4, PEAR1, PELI2, PEX12, PGAM4, PGAP2, PGGT1B, PHACTR3, PHLDA3, PI4KA, PIAS3, PIGT, PIK3C2A, PITHD1, PKDCC, PKHD1L1, PKM, PLCD3, PLEKHA2, PLIN3, PLOD3, PLP2, PLS3, PNRC1, POFUT4, POGZ, POLRMT, PON2, POU5F1, POU5F1B, PPA1, PPARGC1A, PPP1R14B, PPP1R9B, PPP2R2A, PPP4R2, PPP5C, PRAP1, PRELID3B, PRG3, PRLHR, PROM1, PRPF31, PRR5, PRRC1, PRRC2A, PSAP, PSIP1, PSPC1, PTPRM, PTPRZ1, QTRT1, RAB18, RAB24, RAB27A, RAB2A, RAB30, RAB6A, RALGAPA2, RAP1A, RAPGEF2, RBBP5, RCC1, RCC2, RCSD1, REPS1, RHBDD3, RHEX, RIBC1, RIMS1, RITA1, RNASEH2B, RNF112, RNF113B, RNF122, RNF213, RNPC3, RPL28, RPL3L, RPL8, RPP25L, RPS26, RTP3, RUBCNL, RUFY4, RUSC2, RYBP, S1PR1, SBNO1, SCARB1, SCFD2, SCHIP1, SCML4, SDC4, SDE2, SEMA5A, SENP7, SERPINA3, SETD7, SFT2D1, SH2B3, SH3RF2, SHISAL2B, SHMT2, SIAE, SINHCAF, SKAP1, SKP1, SLC10A1, SLC10A5, SLC11A2, SLC13A4, SLC16A13, SLC16A9, SLC25A12, SLC25A32, SLC25A38, SLC26A1, SLC27A6, SLC2A2, SLC30A6, SLC35E4, SLC38A12, SLC38A3, SLC39A11, SLC4A1, SLC61A1, SLC6A19, SLC6A3, SLC7A6, SLC7A9, SLC8A3, SLC9A8, SMAD1, SMARCD3, SMC1A, SMIM10L2A, SMIM10L2B, SMIM17, SMNDC1, SMPDL3A, SMTN, SNAP29, SND1, SNRPB, SNRPF, SNX1, SNX24, SORBS3, SORCS2, SOX6, SP140, SP5, SPA17, SPARC, SPARCL1, SPATA18, SPATA45, SPC25, SPESP1, SPINK2, SPMIP4, SPP1, SPRYD4, SRCAP, SRPX2, SRSF3, SS18, ST20-MTHFS, STARD10, STEAP3, STIM1, STK4, STX11, STX16, STX7, SUGP1, SULT1A1, SULT1A2, SUN5, SYAP1, SYNE3, SYNPR, SYT11, TADA2A, TAPT1, TBC1D15, TBC1D30, TBC1D32, TBC1D4, TBX22, TCL1B, TCOF1, TCP11L2, TDRD5, TDRP, TERF2IP, TESK1, TEX264, TFDP2, TFPT, TGFB2, TGFBR2, THSD7A, TIAM1, TINAG, TLE2, TM2D1, TM7SF3, TMCO1, TMEM107, TMEM116, TMEM132C, TMEM14A, TMEM164, TMEM184B, TMEM184C, TMEM210, TMEM223, TMEM247, TMEM39A, TMEM39B, TMEM52, TMEM65, TMEM9B, TMIGD3, TMT1A, TMTC4, TNFSF12, TNNT1, TOGARAM1, TOP6BL, TPPP, TRAPPC6B, TREM2, TRERF1, TRIM68, TRIOBP, TRMT10C, TRPM3, TRPM6, TRPV5, TRUB1, TSPAN14, TSPAN3, TTC21A, TTC7B, TWIST1, TXNDC15, UBE2L3, UBE2L5, UBE2W, UBQLN4, UBXN2A, UGT1A1, UNC13D, UPRT, UQCRC2, URB2, USF1, USF2, USP33, USP38, USP43, USP48, UTP6, VAMP1, VCL, VN1R4, VPS28, VPS4A, VPS4B, WARS1, WDR1, WDR25, WDR45, WDR49, WDR77, WIPF2, WLS, YTHDC2, YWHAH, YY1AP1, ZBTB25, ZC3H12C, ZC3HAV1L, ZDHHC14, ZDHHC18, ZFX, ZFY, ZNF48, ZNF507, ZNF511-PRAP1, ZNF554, ZNF646, ZNF668, ZNF711, ZNF75D, ZNF787
